Paper: PMC13696272
Gene lists read by software from the paper's tables and supplementary files (Rummagene). Names were converted to human gene symbols, whatever the organism studied; row order is not kept.

Column: v1.xml-Table_1-Parameter
Genes (7): CDK12 HDAC2 KRAS MLH1 MSH2 MSH6 POLE
